Gene lists read by software from the paper's tables and supplementary files (Rummagene). Names were converted to human gene symbols, whatever the organism studied; row order is not kept.

Genes (6): C2, C3, C4A, C5, C6, C7
Column: 42004_2024_Article_1191.nxml-Table_2-Sample_ID

Paper: PMC11099186
